Gene lists read by software from the paper's tables and supplementary files (Rummagene). Names were converted to human gene symbols, whatever the organism studied; row order is not kept.

Genes (8): ABCB1, SLC19A1, SLC19A2, SLC25A13, SLC29A1, SLC29A2, SLC7A11, SLC7A6
Column: v1.xml-Table_1-Unnamed_0

Paper: PMC6140346
